Source: Rummagene, which extracts columns of genes from supplementary tables. Genes are given as human symbols even where the study used another organism, and not in the table's order.

Genes (8): RUNX3, GAPDH, IKZF3, BCL2, ANKRD28, JUNB, COX5B, IRF4
Column: ADVS-12-2415695-s001.docx-4-Gene

Genes (6): RUNX3, IKZF3, GAPDH, IRF4, JUNB, BCL2
Column: ADVS-12-2415695-s001.docx-5-Gene

Paper: PMC12140331
